Paper: PMC10692672 (part 2 of 2)
Source: Rummagene, which extracts columns of genes from supplementary tables. Genes are given as human symbols even where the study used another organism, and not in the table's order.

Column: mmc7.xlsx-Table_S6-Unnamed_13
Caption: cell type functional marker combinations from CyTOF, 10 proteins, 15 metabolites, and 1,464 genes (**Table S6**)  Table S6. Signature features of MOFA factor 1, related to Figure 6
Genes (10): APOA4, APOL1, CEP63, FCN3, HP, IGF2, ORM1, PON3, PROS1, SERPING1

Column: mmc5.xlsx-Table_S4-Unnamed_29
Caption: from acute infection through convalescence and to distinguish the severity groups of WNV patients (**Table S4**)  Table S4. Protein Matrix: Transitions, peptides and proteins from the MStern proteomic analysis, related to Figure 4
Genes (252): A1BG, A2M, ACOT4, ADA2, AFM, AFP, AGT, AHSG, AK1, ALDH1A1, ALDOA, AMBP, ANPEP, APCS, APOA1, APOA2, APOA4, APOB, APOC1, APOC2, APOC3, APOC4, APOD, APOE, APOF, APOH, APOL1, APOM, ATAD2, ATP5F1B, ATRN, AZGP1, B2M, C1QA, C1QB, C1QC, C1R, C1S, C2, C3, C4A, C4B, C4BPA, C4BPB, C5, C6, C7, C8A, C8B, C8G, C9, CA1, CACNA1H, CAT, CD14, CD5L, CDH13, CDH5, CEP63, CFB, CFD, CFH, CFHR1, CFHR2, CFHR3, CFHR4, CFI, CFP, CHL1, CLU, CNDP1, CNTN3, CNTN4, COL15A1, COLEC10, COMP, CP, CPB2, CPN1, CPN2, CRP, CRTAC1, CSF1R, CSTA, DNAH5, DSP, ECM1, EFEMP1, ERC2, F10, F11, F12, F13A1, F13B, F2, F5, F9, FBLN1, FCGBP, FCN2, FCN3, FERMT3, FETUB, FGA, FGB, FGG, FLNA, FLOT2, FN1, GAPDH, GC, GNPTG, GOT1, GP5, GPLD1, GSN, HABP2, HBA1, HBB, HBD, HBE1, HBG1, HBG2, HBZ, HGFAC, HP, HPR, HPX, HRG, HSP90B1, HSPA8, HSPB1, HUWE1, HYOU1, ICAM1, IGF2, IGF2R, IGFALS, IGLL5, IL1RAP, INSM1, ISLR, ITGA2B, ITGB3, ITIH1, ITIH2, ITIH3, ITIH4, JCHAIN, KIAA0753, KLKB1, KMT2C, KNG1, KPNA5, LBP, LCAT, LCP1, LDHA, LDHB, LGALS3BP, LPA, LRG1, LTF, MAN1A1, MAN2A1, MAP3K11, MASP2, MYH9, MYO18B, MYOC, OIT3, ORM1, ORM2, P4HB, PACRGL, PCSK9, PDIA3, PEPD, PER2, PF4, PGLYRP1, PGLYRP2, PLG, PON1, PON3, PPBP, PPIA, PPM1A, PRDX2, PRG2, PRG4, PROC, PROS1, PSMC6, PSME1, PTGDS, PTPRS, PZP, RAN, RBP4, RNF180, RPAP3, S100A8, S100A9, SAA1, SAA2, SAA4, SBSN, SERPINA1, SERPINA3, SERPINA5, SERPINA6, SERPINA7, SERPINC1, SERPIND1, SERPINF1, SERPINF2, SERPING1, SHBG, SIGLEC16, SLC4A1, SMC3, SPARCL1, SPP2, SPTA1, SYNE1, TAGLN2, TALDO1, TDRD1, TF, TFRC, TGFBI, THBS1, THBS4, TIAM2, TKT, TLN1, TNXB, TPM4, TRIM33, TTR, TUBB1, TUSC2, UBQLN1, VCAM1, VCL, VIM, VTN, VWA8, VWF, WAPL, ZYX

Column: mmc3.xlsx-Table_S2-Unnamed_2
Caption: (C) decreased at the T1 time point. See also Figure S4, Data S2, and **Tables S2**  Table S2. Lists of the top 10 genes for each differential Seq-Well module, related to Figure 3
Genes (10): ANXA1, CXCL16, FOS, FOSB, GZMH, LCP1, RPN2, S100A9, SLC7A5, TIMP1

Column: mmc3.xlsx-Table_S2-Unnamed_3
Caption: (C) decreased at the T1 time point. See also Figure S4, Data S2, and **Tables S2**  Table S2. Lists of the top 10 genes for each differential Seq-Well module, related to Figure 3
Genes (11): ACTB, CD38, FCN1, FOS, FOSB, FTH1, GZMA, JARID2, JUN, JUNB, LMNA

Column: mmc3.xlsx-Table_S2-Unnamed_4
Caption: (C) decreased at the T1 time point. See also Figure S4, Data S2, and **Tables S2**  Table S2. Lists of the top 10 genes for each differential Seq-Well module, related to Figure 3
Genes (12): CD52, DUSP1, FYB1, GABARAPL1, JARID2, KLF4, PPP1R15A, S100A8, SDC2, TPST2, VIM, ZFP36

Column: mmc3.xlsx-Table_S2-Unnamed_5
Caption: (C) decreased at the T1 time point. See also Figure S4, Data S2, and **Tables S2**  Table S2. Lists of the top 10 genes for each differential Seq-Well module, related to Figure 3
Genes (11): B2M, CYBB, FOSB, IER2, JUN, MYDGF, NR4A3, PTGES, SKIL, THBS1, VCAN

Column: mmc3.xlsx-Table_S2-Unnamed_6
Caption: (C) decreased at the T1 time point. See also Figure S4, Data S2, and **Tables S2**  Table S2. Lists of the top 10 genes for each differential Seq-Well module, related to Figure 3
Genes (12): AHNAK, ATP2B1, CPEB4, DUSP1, EEIG1, FGL2, JUN, NCF2, PPP1R15A, SEMA6B, SRGN, ZFP36

Column: mmc3.xlsx-Table_S2-Unnamed_7
Caption: (C) decreased at the T1 time point. See also Figure S4, Data S2, and **Tables S2**  Table S2. Lists of the top 10 genes for each differential Seq-Well module, related to Figure 3
Genes (12): ANXA6, CAP1, CTSL, CTSS, DUSP4, GABARAPL1, IER2, NFKBIA, NR4A2, RGS1, RRBP1, SKI

Column: mmc3.xlsx-Table_S2-Unnamed_8
Caption: (C) decreased at the T1 time point. See also Figure S4, Data S2, and **Tables S2**  Table S2. Lists of the top 10 genes for each differential Seq-Well module, related to Figure 3
Genes (12): CD83, CITED2, CYBB, DUSP1, EMP1, FGFBP2, INSIG1, JUNB, PDE4B, PLIN2, SAMHD1, SEC24A

Column: mmc3.xlsx-Table_S2-Unnamed_9
Caption: (C) decreased at the T1 time point. See also Figure S4, Data S2, and **Tables S2**  Table S2. Lists of the top 10 genes for each differential Seq-Well module, related to Figure 3
Genes (11): DHRS3, FTH1, GABARAPL1, JUNB, PPP1R16B, PRDX4, RIPOR2, S100A4, SGK1, SOCS3, ZFP36

Column: mmc3.xlsx-Table_S2-Unnamed_10
Caption: (C) decreased at the T1 time point. See also Figure S4, Data S2, and **Tables S2**  Table S2. Lists of the top 10 genes for each differential Seq-Well module, related to Figure 3
Genes (12): AHNAK, CSF1R, GNLY, HEXIM1, IER5, LAMC1, MALT1, METRNL, RGS1, RGS2, SLA, TREM1

Column: mmc3.xlsx-Table_S2-Unnamed_11
Caption: (C) decreased at the T1 time point. See also Figure S4, Data S2, and **Tables S2**  Table S2. Lists of the top 10 genes for each differential Seq-Well module, related to Figure 3
Genes (12): CPPED1, CSF1R, GADD45B, GGA2, IL32, IRS2, ITM2B, MYADM, PPP1R15A, SAT1, SERPINB2, TIPARP

Column: mmc8.xlsx-Table_S7-Unnamed_1
Caption: Figure 6, Table S6. Signature features of MOFA factor 1, related to Figure 6, **Table S7. Signature features of MOFA factor 5, related to Figure 6**  Table S7. Signature features of MOFA factor 5, related to Figure 6
Genes (253): ABCC8, ABHD13, ADAM29, AHSG, AKAP8L, AKT2, APOC3, APOE, ARGLU1, ATL2, ATXN7, B3GNT7, BAG4, BCL10, BLOC1S2, BTG1, C19orf73, C1S, C1orf52, C8orf58, CA11, CCDC28A, CCNT2, CDADC1, CDC123, CDC40, CDC73, CDKN2AIP, CENPP, CHD6, CHST3, CIAO2B, CIRBP, CIZ1, CLINT1, CMC2, COL13A1, COL6A1, CRCP, CREBBP, CSPG4, CTSK, CUL2, CYCS, CYP20A1, CYP51A1, DCTN3, DCTN5, DDB2, DDX1, DDX21, DDX39B, DEDD, DHX29, DMAC2L, DNAJC27, DNAJC9, DNPEP, DNTTIP2, DPP9, DSN1, ECSIT, EFEMP1, EGR1, EIF1B, EIF4G1, ELF1, ELN, EPC2, ERCC3, ESCO2, ESS2, FAM133B, FBRS, FBXO46, FCAMR, FMC1-LUC7L2, GFER, GNB3, GPATCH8, GPR18, GPR3, GRAMD1B, GRAMD2A, H3-5, HNRNPD, HSF1, ICOSLG, ING5, INPP5K, INSM1, IRGC, JOSD1, KANSL2, KAT7, KATNIP, KHSRP, KIFAP3, KLF1, KLF9, KPNA6, KRR1, KRT72, KRT73, KXD1, MAPK1IP1L, MASTL, MBIP, MED30, MED4, METTL14, METTL16, MOAP1, MORF4L1, MRPL47, MRPL9, MRPS2, MTPAP, MTREX, MVD, MYH9, MZT2A, NAA15, NAIF1, NCLN, NDUFV1, NFIB, NFKBIB, NKX3-1, NOL7, NOTO, NPIPA1, NR1D2, NR1H2, NSMCE4A, ONECUT1, OR2B6, OSBP, OTOG, PABPN1, PATZ1, PCBP2, PDAP1, PDGFB, PGP, PHF19, PHF3, PHTF2, PINLYP, PKD2, PMF1, PNRC1, POLR2J2, POU2F1, PRDM4, PRKRIP1, PRPF3, PSAPL1, PTTG2, QRICH1, R3HDM2, RAB11FIP2, RAB4A, RAB5IF, RALY, RBAK-RBAKDN, RBM17, RBM8A, REM1, RHBDF1, RNF180, RNF220, RNMT, RSL1D1, RWDD1, SAP18, SBDS, SCNM1, SEMA6C, SF3A1, SFMBT1, SFPQ, SFSWAP, SLC25A3, SLC25A35, SLC2A12, SLC2A4RG, SLC39A3, SLC5A6, SMC5, SMCHD1, SMG7, SNW1, SON, SPATS2, SPPL3, SREK1IP1, SRRM1, SRSF3, SSB, STRAP, STRN3, SUB1, SYBU, TAF13, TAF3, TCERG1, TFB2M, TGFBR1, THUMPD1, TIMM17A, TIMM23, TMEM59L, TMUB2, TNXB, TOPORS, TPM3, TRAIP, TRIM73, TRIR, TRMO, TSC22D3, UBALD2, UBE2I, UBXN1, UNC5CL, USF2, UTP14A, UVRAG, VDAC2, VIRMA, VTI1A, WBP11, XIRP2, YTHDF2, YY1, ZBTB1, ZBTB21, ZC3H18, ZKSCAN2, ZNF136, ZNF256, ZNF322, ZNF346, ZNF394, ZNF432, ZNF622, ZNF655, ZNF689, ZNF774, ZNF839, ZNF875, ZSCAN31

Column: mmc8.xlsx-Table_S7-Unnamed_7
Genes (592): ABCC8, ABHD13, ADAM29, ADGRL1, ADM5, ADRM1, AGGF1, AHCTF1, AHSG, AKAP5, AKAP8L, AKT1S1, AKT2, ALG13, ALKBH7, ALOXE3, ANAPC15, ANKRD49, ANKRD9, APBB1, APOC3, APOE, AQP8, ARAP1, ARFGEF2, ARGLU1, ARHGEF18, ARHGEF25, ARID1A, ARID4A, ARK2C, ARL4C, ARPC5, ASB15, ASB8, ATG12, ATL2, ATP5MGL, ATP9B, ATXN7, B3GNT7, BAG4, BCL10, BECN1, BLOC1S2, BMS1, BNC2, BNIP2, BTG1, C19orf73, C1QB, C1R, C1S, C1orf52, C8orf58, CA11, CACNA1H, CAMK1D, CAMK4, CCDC141, CCDC18, CCDC28A, CCDC88C, CCDC91, CCDC93, CCNE1, CCNI, CCNT2, CD55, CD69, CDADC1, CDC123, CDC40, CDC73, CDH10, CDK16, CDK7, CDKN1B, CDKN2AIP, CEMIP2, CENPP, CEP135, CEP57, CFAP36, CHCHD10, CHD3, CHD6, CHMP3, CHST3, CIAO2B, CIRBP, CIZ1, CLINT1, CMC2, CMTR1, CNIH2, CNNM3, CNOT6L, CNOT7, COL13A1, COL6A1, COQ2, COQ6, COX17, CRCP, CREBBP, CRY2, CSDE1, CSNK1G3, CSPG4, CTSK, CTU2, CUL2, CYCS, CYP20A1, CYP51A1, CYTH2, DCTN3, DCTN5, DDB2, DDX1, DDX21, DDX39B, DDX47, DDX56, DEDD, DEDD2, DENND6A, DERL1, DERL2, DHRS9, DHX29, DIXDC1, DKC1, DMAC2L, DNAH14, DNAJB9, DNAJC27, DNAJC7, DNAJC9, DNMT3A, DNPEP, DNTTIP2, DORIP1, DPP9, DSN1, DTX4, EAPP, EBF4, ECSIT, EDRF1, EEF1E1, EFEMP1, EGR1, EHBP1, EIF1B, EIF3I, EIF4A2, EIF4B, EIF4G1, ELAC2, ELF1, ELN, ELOF1, EMD, EMID1, EPC2, ERCC3, ESCO1, ESCO2, ESF1, ESS2, FAM133B, FAM204A, FAM229A, FASTK, FBRS, FBXL12, FBXO46, FCAMR, FEM1B, FMC1-LUC7L2, FYTTD1, GADD45GIP1, GALNT7, GDI1, GFER, GGT7, GJC2, GMPR, GNB3, GNPDA1, GOLGA1, GOLT1B, GPATCH8, GPR18, GPR3, GPRASP1, GRAMD1B, GRAMD2A, GRIA1, GRK7, GRM2, GTF2F2, GTPBP4, H3-5, HARS2, HEXIM1, HMCES, HMGN4, HMGXB4, HNRNPD, HNRNPK, HS6ST1, HSF1, HSPA6, ICOSLG, ID1, IFT57, IGLL5, IGSF8, IL11RA, ILKAP, ING5, INO80B, INPP5E, INPP5K, INSM1, IRGC, ITPRIP, JOSD1, KANSL2, KARS1, KAT7, KATNIP, KBTBD8, KDM3B, KHDRBS2, KHSRP, KIFAP3, KLC4, KLF1, KLF9, KLHL6, KMT2E, KPNA3, KPNA6, KRR1, KRT72, KRT73, KXD1, LDAF1, LDB1, LENG1, LLPH, LSG1, LYRM9, MADD, MAP1LC3B, MAP6D1, MAPK1IP1L, MAPKBP1, MASTL, MBD4, MBD5, MBIP, MED19, MED29, MED30, MED4, METTL14, METTL16, MIB2, MKRN1, MLLT6, MLXIP, MMP24OS, MOAP1, MORF4L1, MPV17L2, MREG, MRNIP, MRPL16, MRPL4, MRPL45, MRPL47, MRPL9, MRPS2, MSRB1, MTPAP, MTREX, MVD, MYDGF, MYH9, MZT2A, NAA15, NAB2, NAF1, NAGPA, NAIF1, NAPB, NCLN, NDN, NDUFB9, NDUFV1, NEK7, NFATC2, NFIB, NFIC, NFKBIB, NKX3-1, NOL7, NOLC1, NOTO, NPFFR1, NPIPA1, NR1D2, NR1H2, NR4A1, NRBP1, NRBP2, NSA2, NSMCE4A, NSUN6, NUBP1, NUDT1, NUP88, NXF1, OAT, ONECUT1, OR2L2, OSBP, OTOG, OTUB1, OXA1L, PA2G4, PABPN1, PAFAH1B2, PAIP2, PATL1, PATZ1, PCBP2, PCNT, PDAP1, PDGFB, PDXDC1, PELI2, PER1, PFDN1, PGBD2, PGP, PHACTR3, PHF19, PHF2, PHF3, PHTF2, PIGA, PINLYP, PKD2, PLG, PMF1, PNPLA7, PNRC1, POFUT2, POLH, POLR1C, POLR2I, POLR2J2, POMP, POU2F1, PPIL3, PPP1CC, PPP1R16B, PPP1R27, PPP1R3E, PPP3CA, PRAF2, PRDM4, PRKRIP1, PRPF3, PRPF38B, PRR22, PSAPL1, PSMA3, PSMB1, PSMB8, PSME4, PTP4A1, PTTG2, QRICH1, R3HDM2, RAB11FIP2, RAB18, RAB27A, RAB4A, RAB5IF, RABGGTB, RABL3, RABL6, RALY, RAN, RANGAP1, RASGEF1C, RASGRF2, RB1CC1, RBAK-RBAKDN, RBM17, RBM19, RBM8A, REL, RELA, REM1, RHBDF1, RHOT2, RIOK1, RIOK3, RLIG1, RNF168, RNF180, RNF220, RNF24, RNMT, RPL12, RPL19, RPL27A, RPL8, RPP21, RPS2, RRS1, RSL1D1, RWDD1, SAA2, SAFB, SAP18, SAR1B, SBDS, SCML1, SCNM1, SEC13, SEC62, SEC63, SEMA3G, SEMA6C, SENP7, SERINC1, SERPINF1, SETD2, SF3A1, SFMBT1, SFPQ, SFSWAP, SHC2, SIKE1, SLC20A1, SLC25A13, SLC25A3, SLC25A35, SLC2A11, SLC2A12, SLC2A4RG, SLC37A2, SLC39A13, SLC39A3, SLC5A6, SLC9A8, SMAP1, SMC5, SMCHD1, SMG7, SMIM19, SMPD4, SNW1, SNX4, SON, SPA17, SPATA21, SPATS2, SPEN, SPPL3, SREK1IP1, SRRM1, SRSF3, SS18L2, SSB, ST13, STIMATE-MUSTN1, STK17B, STRAP, STRN3, SUB1, SUGP2, SUPV3L1, SYBU, TAF13, TAF3, TAF8, TAFA1, TBC1D15, TCEAL3, TCERG1, TENM1, TFAM, TFB2M, TFIP11, TGFBR1, THUMPD1, TIMM10, TIMM17A, TIMM23, TIMM44, TLK1, TMA7, TMEM18, TMEM51, TMEM59L, TMIGD2, TMUB2, TNIK, TNXB, TOMM20, TOPORS, TPM3, TRAIP, TRAPPC14, TRAPPC2L, TRIM73, TRIR, TRMO, TSC22D3, TSLIG3B, TSPYL2, TTLL5, TXNL1, UBALD2, UBE2A, UBE2I, UBE2J2, UBXN1, UFM1, UNC5CL, USF2, USP25, USP39, USP47, USP48, UTP14A, UVRAG, VAPA, VDAC2, VIRMA, VMA12, VTI1A, WBP11, WDFY1, WDR1, WDR20, WDR55, WRAP73, XIRP2, YJU2B, YTHDF2, YY1, ZBTB1, ZBTB21, ZBTB40, ZC3H18, ZCCHC3, ZFAND5, ZFP28, ZFP36L1, ZFP91, ZKSCAN2, ZNF136, ZNF256, ZNF292, ZNF322, ZNF34, ZNF346, ZNF394, ZNF432, ZNF461, ZNF517, ZNF622, ZNF655, ZNF689, ZNF774, ZNF776, ZNF839, ZNF875, ZNHIT3, ZRANB1, ZSCAN31

Column: mmc8.xlsx-Table_S7-Unnamed_12
Genes (581): ABCC8, ABHD13, ADAM29, ADGRL1, ADM5, ADRM1, AGGF1, AHCTF1, AKAP5, AKAP8L, AKT1S1, AKT2, ALG13, ALKBH7, ALOXE3, ANAPC15, ANKRD49, ANKRD9, APBB1, APOE, AQP8, ARAP1, ARFGEF2, ARGLU1, ARHGEF18, ARHGEF25, ARID1A, ARID4A, ARK2C, ARL4C, ARPC5, ASB15, ASB8, ATG12, ATL2, ATP5MGL, ATP9B, ATXN7, B3GNT7, BAG4, BCL10, BECN1, BLOC1S2, BMS1, BNC2, BNIP2, BTG1, C19orf73, C1R, C1orf52, C8orf58, CA11, CAMK1D, CAMK4, CCDC141, CCDC18, CCDC28A, CCDC88C, CCDC91, CCDC93, CCNE1, CCNI, CCNT2, CD55, CD69, CDADC1, CDC123, CDC40, CDC73, CDH10, CDK16, CDK7, CDKN1B, CDKN2AIP, CEMIP2, CENPP, CEP135, CEP57, CFAP36, CHCHD10, CHD3, CHD6, CHMP3, CHST3, CIAO2B, CIRBP, CIZ1, CLINT1, CMC2, CMTR1, CNIH2, CNNM3, CNOT6L, CNOT7, COL13A1, COL6A1, COQ2, COQ6, COX17, CRCP, CREBBP, CRY2, CSDE1, CSNK1G3, CSPG4, CTSK, CTU2, CUL2, CYCS, CYP20A1, CYP51A1, CYTH2, DCTN3, DCTN5, DDB2, DDX1, DDX21, DDX39B, DDX47, DDX56, DEDD, DEDD2, DENND6A, DERL1, DERL2, DHRS9, DHX29, DIXDC1, DKC1, DMAC2L, DNAH14, DNAJB9, DNAJC27, DNAJC7, DNAJC9, DNMT3A, DNPEP, DNTTIP2, DORIP1, DPP9, DSN1, DTX4, EAPP, EBF4, ECSIT, EDRF1, EEF1E1, EGR1, EHBP1, EIF1B, EIF3I, EIF4A2, EIF4B, EIF4G1, ELAC2, ELF1, ELN, ELOF1, EMD, EMID1, EPC2, ERCC3, ESCO1, ESCO2, ESF1, ESS2, FAM133B, FAM204A, FAM229A, FASTK, FBRS, FBXL12, FBXO46, FCAMR, FEM1B, FMC1-LUC7L2, FYTTD1, GADD45GIP1, GALNT7, GDI1, GFER, GGT7, GJC2, GMPR, GNB3, GNPDA1, GOLGA1, GOLT1B, GPATCH8, GPR18, GPR3, GPRASP1, GRAMD1B, GRAMD2A, GRIA1, GRK7, GRM2, GTF2F2, GTPBP4, H3-5, HARS2, HEXIM1, HMCES, HMGN4, HMGXB4, HNRNPD, HNRNPK, HS6ST1, HSF1, HSPA6, ICOSLG, ID1, IFT57, IGSF8, IL11RA, ILKAP, ING5, INO80B, INPP5E, INPP5K, IRGC, ITPRIP, JOSD1, KANSL2, KARS1, KAT7, KATNIP, KBTBD8, KDM3B, KHDRBS2, KHSRP, KIFAP3, KLC4, KLF1, KLF9, KLHL6, KMT2E, KPNA3, KPNA6, KRR1, KRT72, KRT73, KXD1, LDAF1, LDB1, LENG1, LLPH, LSG1, LYRM9, MADD, MAP1LC3B, MAP6D1, MAPK1IP1L, MAPKBP1, MARCHF2, MASTL, MBD4, MBD5, MBIP, MED19, MED29, MED30, MED4, METTL14, METTL16, MIB2, MKRN1, MLLT6, MLXIP, MMP24OS, MOAP1, MORF4L1, MPV17L2, MREG, MRNIP, MRPL16, MRPL4, MRPL45, MRPL47, MRPL9, MRPS2, MSRB1, MTPAP, MTREX, MVD, MYDGF, MZT2A, NAA15, NAB2, NAF1, NAGPA, NAIF1, NAPB, NCLN, NDN, NDUFB9, NDUFV1, NEK7, NFATC2, NFIB, NFIC, NFKBIB, NKX3-1, NOL7, NOLC1, NOTO, NPFFR1, NPIPA1, NR1D2, NR1H2, NR4A1, NRBP1, NRBP2, NSA2, NSMCE4A, NSUN6, NUBP1, NUDT1, NUP88, NXF1, OAT, ONECUT1, OR2B6, OR2L2, OSBP, OTOG, OTUB1, OXA1L, PA2G4, PABPN1, PAFAH1B2, PAIP2, PATL1, PATZ1, PCBP2, PCNT, PDAP1, PDGFB, PDXDC1, PELI2, PER1, PFDN1, PGBD2, PGP, PHACTR3, PHF19, PHF2, PHF3, PHTF2, PIGA, PINLYP, PKD2, PMF1, PNPLA7, PNRC1, POFUT2, POLH, POLR1C, POLR2I, POLR2J2, POMP, POU2F1, PPIL3, PPP1CC, PPP1R16B, PPP1R27, PPP1R3E, PPP3CA, PRAF2, PRDM4, PRKRIP1, PRPF3, PRPF38B, PRR22, PSAPL1, PSMA3, PSMB1, PSMB8, PSME4, PTP4A1, PTTG2, QRICH1, R3HDM2, RAB11FIP2, RAB18, RAB27A, RAB4A, RAB5IF, RABGGTB, RABL3, RABL6, RALY, RAN, RANGAP1, RASGEF1C, RASGRF2, RB1CC1, RBAK-RBAKDN, RBM17, RBM19, RBM8A, REL, RELA, REM1, RHBDF1, RHOT2, RIOK1, RIOK3, RLIG1, RNF168, RNF220, RNF24, RNMT, RPL12, RPL19, RPL27A, RPL8, RPP21, RPS2, RRS1, RSL1D1, RWDD1, SAFB, SAP18, SAR1B, SBDS, SCML1, SCNM1, SEC13, SEC62, SEC63, SEMA3G, SEMA6C, SENP7, SERINC1, SETD2, SF3A1, SFMBT1, SFPQ, SFSWAP, SHC2, SIKE1, SLC20A1, SLC25A13, SLC25A3, SLC25A35, SLC2A11, SLC2A12, SLC2A4RG, SLC37A2, SLC39A13, SLC39A3, SLC5A6, SLC9A8, SMAP1, SMC5, SMCHD1, SMG7, SMIM19, SMPD4, SNW1, SNX4, SON, SPA17, SPATA21, SPATS2, SPEN, SPPL3, SREK1IP1, SRRM1, SRSF3, SS18L2, SSB, ST13, STIMATE-MUSTN1, STK17B, STRAP, STRN3, SUB1, SUGP2, SUPV3L1, SYBU, TAF13, TAF3, TAF8, TAFA1, TBC1D15, TCEAL3, TCERG1, TENM1, TFAM, TFB2M, TFIP11, TGFBR1, THUMPD1, TIMM10, TIMM17A, TIMM23, TIMM44, TLK1, TMA7, TMEM18, TMEM51, TMEM59L, TMIGD2, TMUB2, TNIK, TNXB, TOMM20, TOPORS, TPM3, TRAIP, TRAPPC14, TRAPPC2L, TRIM73, TRIR, TRMO, TSC22D3, TSLIG3B, TSPYL2, TTLL5, TXNL1, UBALD2, UBE2A, UBE2I, UBE2J2, UBXN1, UFM1, UNC5CL, USF2, USP25, USP39, USP47, USP48, UTP14A, UVRAG, VAPA, VDAC2, VIRMA, VMA12, VTI1A, WBP11, WDFY1, WDR1, WDR20, WDR55, WRAP73, XIRP2, YJU2B, YTHDF2, YY1, ZBTB1, ZBTB21, ZBTB40, ZC3H18, ZCCHC3, ZFAND5, ZFP28, ZFP36L1, ZFP91, ZKSCAN2, ZNF136, ZNF256, ZNF292, ZNF322, ZNF34, ZNF346, ZNF394, ZNF432, ZNF461, ZNF517, ZNF622, ZNF655, ZNF689, ZNF774, ZNF776, ZNF839, ZNF875, ZNHIT3, ZRANB1, ZSCAN31

Column: mmc8.xlsx-Table_S7-Unnamed_13
Genes (13): AHSG, APOC3, C1QB, C1S, CACNA1H, EFEMP1, IGLL5, INSM1, MYH9, PLG, RNF180, SAA2, SERPINF1
